Paper: PMC7763839
Source: Rummagene, which extracts columns of genes from supplementary tables. Genes are given as human symbols even where the study used another organism, and not in the table's order.

Column: pharmaceutics-12-01205.nxml--SLC_Family
Caption: (and from the brain) and return them to the blood for transformation and excretion (**Table 2**)  Brain endothelial cell transporters of xenobiotics/drugs. Members of the ABC (ATP-binding cassette) superfamily of transporters demonstrated in brain endothelial cells and non-ABC transporters of organic chemicals potentially present are listedATP Binding Cassette Transporter (ABC)ABCB1ABCG2ABCC1ABCC5ABCC4Non-ABC TransportersSLC22A7SLC22A8SLC20A2SLCO1A4SLCO2B1
Genes (13): SLC2A1 SLC31A1 SLC16A2 SLC7A1 SLC5A3 SLC5A6 SLC1A2 SLC16A1 SLC38A2 SLC6A6 SLC1A4 SLC7A5 SLC46A1

Column: pharmaceutics-12-01205.nxml--Transport_System
Genes (9): ABCC1 SLCO2B1 ABCC4 ABCB1 SLC22A8 ABCG2 ABCC5 SLC20A2 SLC22A7
